Paper: PMC4957403
Source: Rummagene, which extracts columns of genes from supplementary tables. Genes are given as human symbols even where the study used another organism, and not in the table's order.

Column: v1.xml-Table_1-Gene_s
Genes (14): C1QTNF4, B4GALT1, PAX8, ERAP2, PTGER4, HROB, UBE2Z, KIF1B, UBXN2B, STX4, MAP3K8, CREM, HACD3, DDX1
